Gene lists read by software from the paper's tables and supplementary files (Rummagene). Names were converted to human gene symbols, whatever the organism studied; row order is not kept.

Genes (10): ACTA2, EGFR, ENG, MMP9, NOS3, NOTCH1, SMAD3, TGFBR1, TGFBR2, VEGFA
Column: v1.xml-Table_1-Gene

Paper: PMC10084813
